Gene lists read by software from the paper's tables and supplementary files (Rummagene). Names were converted to human gene symbols, whatever the organism studied; row order is not kept.

Genes (8): HMOX1 FTL TFRC TF POR FDFT1 FTH1 SLC3A2
Column: 41467_2026_68585_MOESM4_ESM.xlsx-Fig_4-Unnamed_30

Paper: PMC12923535
